Gene lists read by software from the paper's tables and supplementary files (Rummagene). Names were converted to human gene symbols, whatever the organism studied; row order is not kept.

Genes (44): TIPARP, NMNAT1, PARP2, PARP8, ART3, PARP16, SIRT3, NAMPT, ART5, TNKS2, NUDT9, PARP4, PARP15, PARP14, SIRT5, PARP9, ADPRH, ART1, SIRT7, BST1, ADPRS, NMNAT3, SIRT4, ADPRHL1, PARP1, NUDT14, PARG, PARP6, PARP3, ZC3HAV1, SIRT6, NUDT12, NUDT5, TNKS, PARP12, CD38, NADSYN1, PARP11, ART4, NAPRT, NMNAT2, SIRT2, SIRT1, PARP10
Column: 42003_2021_2770_MOESM3_ESM.xlsx-Sheet1-Supplementary_Table_1_Synthetic_lethal_screen_in_SUM149_cells; 42003_2021_2770_MOESM8_ESM.xlsx-Fig_1c-Unnamed_3
Caption: This approach identified 26 genes that were synthetic lethal with BRCA**1**  Supplementary Data 1

Genes (42): PARP2, PARG, PARP10, SIRT1, ADPRHL1, NUDT5, NMNAT1, PARP11, TIPARP, SIRT3, PARP15, PARP1, ADPRH, TNKS, NUDT14, SIRT7, BST1, PARP12, NUDT9, PARP16, ADPRS, CD38, PARP3, PARP14, PARP9, ZC3HAV1, NMNAT3, SIRT5, NUDT12, PARP4, ART4, NAMPT, SIRT2, TNKS2, SIRT4, ART5, NMNAT2, ART3, PARP8, ART1, PARP6, SIRT6
Column: 42003_2021_2770_MOESM9_ESM.xlsx-Fig_S1-Unnamed_1
Caption: Supplementary Fig. 14 and source data files are provided in Supplementary Data 6 and **7**  Supplementary Data 7

Genes (590): GUCY2F, APEX1, ASXL1, SDC4, AMER1, CREB3L2, MAP2K4, KHK, POLI, PLK3, HMGA1, CLTC, SDHB, BAP1, PER1, RNF43, BIRC3, NOTCH1, RAD1, SRSF3, HNRNPA2B1, CEP43, EPHB4, NF2, BRIP1, TNFAIP3, SDHAF2, KDM5A, MYCN, AK2, PCNA, FANCM, SS18L1, WAS, NR4A3, PAX3, XRCC2, NEIL1, MYC, POLK, BRAF, GNA11, TRAF7, ETV4, TDP2, RAD50, ERCC8, ERCC3, BCL10, RARA, LIG4, ASPSCR1, AK3, PBRM1, POT1, CDK2, IKZF1, DNM2, REV1, IL6ST, HEY1, PDGFB, KMT2C, CCNH, NCOA2, PRKAR1A, CDK7, EME1, WIF1, HSP90AB1, POLD1, FAAP24, MSI2, CBL, NIN, RAD9A, NSD3, RANBP17, RAD23B, TSC1, SETMAR, KLF6, FBXO11, POU5F1, POLM, MYCL, CHCHD7, PRRX1, NEIL2, SETBP1, TNKS2, RAD51D, MDM2, LMO1, WDCP, KDM5C, PMS2, CKM, RPA3, PDCD1LG2, NCOA4, UNG, SH2B3, FUBP1, PTCH1, ATP23, PATZ1, FH, MAD2L2, MST1R, CLP1, PSTK, DCLK2, PRDM16, PIERCE2, RECQL5, KAT6B, ALKBH3, MAF, RAD17, SDHD, TNKS, WWTR1, CHN1, CBLC, APEX2, MRE11, SSX4, ATRIP, GMPS, GATA1, HOXA9, PIK3R1, XRCC3, FANCA, KTN1, TPM3, PTPN11, SETD2, ITPKB, VTI1A, EXO1, MLH3, SMAD4, NFE2L2, HOXC11, CAMTA1, FLT1, PFKM, GPC3, GALK1, APC, LPP, HOOK3, UBE2A, FLCN, EP300, DCLK3, AFF3, PGK1, SEPTIN5, SMUG1, FBXW7, MAML2, GK2, VHL, JUN, TSC2, DDIT3, RPA2, REL, RHOH, HNF1A, IDH1, SFPQ, ZBTB16, ERCC2, NPM1, MITF, SPECC1, PANK4, TMPRSS2, ETV5, HSP90AA1, NABP2, EFNB3, ZNF384, MDM4, L1CAM, RAP1GDS1, CDK3, KCNJ5, ENDOV, FHIT, RAC1, FEV, NSD2, HMGA2, TTL, ZRSR2, CRTC1, NOTCH2, ALKBH2, PLK1, ETV1, MECOM, FAS, TRIM33, GNAQ, PRKAB1, SMARCA4, NBN, ELK4, ATR, EPHB3, FOXO3, THRAP3, TBL1XR1, KRAS, FAN1, MN1, DDB2, EPHA4, PALB2, FASN, TCF12, NFIB, ARHGAP26, NDRG1, RECQL4, FES, EZH2, BUB1B, RBM15, MNX1, CD74, FANCC, MYB, STKLD1, HRAS, NTRK1, DDX5, CDK5, SMARCE1, GALK2, EBF1, NUDT1, NME4, MUS81, TENT5C, DLG1, RBBP8, MED12, CCNE1, POLQ, FLI1, ARNT, ARID1A, RPN1, CCNL1, KAT6A, NCOA1, BLM, OMD, PRKDC, USP6, PPM1D, EIF4A2, LRIG3, PRDM1, TOPBP1, TAF15, EWSR1, MPL, WRN, POLL, FEN1, JAZF1, RUNX1, PICALM, NTHL1, PARP2, SBDS, CDKN2A, ARID2, FOXP1, TRPM7, KLK2, HOXD11, PRKCB, CDK12, FANCI, YWHAE, PSIP1, GAS7, TDG, RAD54B, MAP2K2, RIOK3, CDC73, SMARCB1, DCLRE1B, SLX4, SLX1A, POU2AF1, PRKAA2, CHKB, MSH4, UBE2V2, ACSL6, CLK2, STAT3, RAD52, MPLKIP, FANCG, POLE, LASP1, ERC1, BCL11A, RPL22, RALGDS, MAPK10, CALM2, CHIC2, MMS19, RAD51C, TCF7L2, SLC45A3, ECT2L, PHOX2B, PTEN, XRCC4, PAX7, HOXC13, GSK3B, UBE2N, NONO, GUK1, CARD11, HERPUD1, CANT1, DDX6, DCLK1, GTF2H3, CCND2, APTX, BCL9, PCM1, XRCC6, FANCE, HELQ, COL1A1, TCEA1, MTCP1, ACSL3, AKAP9, MSH2, TPR, SPO11, PLAG1, PARP1, DUT, ATM, HOXA11, NEIL3, ARHGEF12, MGMT, MAX, XPC, MPP3, CEBPA, REV3L, SNX29, ERCC5, H3-3A, TFEB, MSH5, MSH3, CCDC6, HUS1, COX6C, MYLK, CRLF2, GOPC, NKX2-1, STAT5B, RPA1, CDH11, ULK1, RB1, NRAS, FANCB, CIC, U2AF1, DICER1, HOXD13, TRIM24, PML, RECQL, EXOSC10, BCL3, CDH1, NEK7, PRF1, SDHC, ALDH2, MLH1, SS18, RAD21, FANCF, BRCA1, MPG, TREX1, HIP1, NUTM1, KLF4, TDP1, NT5C2, ATRX, PAFAH1B2, PRKCA, AXIN1, RRM2B, DDX10, PRKAR2B, PPP2R1A, GTF2H2, LIG1, KIF5B, LHFPL6, MUTYH, TNFRSF14, MBD4, SLC34A2, PRP4K, ERCC4, TET2, TOP1, ZNF521, BCL7A, EZR, GNAS, TRIM27, TP53BP1, BRCA2, XRCC5, PASK, WT1, CREB3L1, RAD23A, RAD18, CETN2, STK11, PDPK1, CCND1, SOX2, H4C9, TERT, FANCD2, ELF4, EPS15, CRTC3, CDKN2B, SSX2, CHAF1A, P2RY8, WHR1, IRF4, FANCL, KDM6A, FIP1L1, SOCS1, IDH2, TFG, CREBBP, SSX1, CDKL2, HOXA13, SUZ12, LIG3, TCF3, ERCC1, IPMK, SRGAP3, LIFR, GTF2H1, CCND3, CHEK1, IL2RG, RPA4, NF1, XRCC1, UBR5, PPARG, FOXL2, MNAT1, TFE3, PMS1, ATF1, TAL1, TRIP11, H2AX, FUS, ABI1, EXT2, TNFRSF17, DGKD, ACKR3, FNBP1, SMO, RAD54L, ALPK2, DMC1, SF3B1, SUFU, DUSP21, TREX2, NHEJ1, DCLRE1A, OGG1, UBE2B, CNTRL, POLG, BMPR1A, PCK2, CREB1, CCNB1IP1, RAD51B, PRKACG, TSHR, TFRC, KIAA1549, POLB, FOXO1, ZMYM2, GTF2H4, DCLRE1C, BCL2, WNK1, NSD1, TP53, CNBP, RDM1, CTNNB1, CHEK2, GATA3, POLH, MAPK12, EML4, MDC1, PAX8, GEN1, AMHR2, RABEP1, BCOR, PNKP, TLK1, TSKS, MAFB, EME2, ERCC6, NUTM2A, DAXX, NUMA1, PRCC, PHF6, KMT2D, EXT1, CYLD, NFKB2, MAP2K1, CDX2, CBLB, MAP4K3, POLN, ZNF331, DNMT3A, ERG, SRSF2, ETV6, MEN1, RAD51, DDB1, DEK, XPA, PCSK7, MSH6, BCL6, XAB2, GTF2H5
Column: 42003_2021_2770_MOESM9_ESM.xlsx-Fig_S5a-Unnamed_2; 42003_2021_2770_MOESM7_ESM.xlsx-Sheet1-Supplementary_Table_6_RNAi_library_of_594_DDR_and_CGC_genes
Caption: Supplementary Fig. 14 and source data files are provided in Supplementary Data 6 and **7**  Supplementary Data 7

Genes (45): RAD1, SUZ12, EZR, CCND1, RECQL4, SOX2, TAF15, TRIM24, FOXO3, HIP1, MUTYH, OGG1, PGK1, SMAD4, DDIT3, MDM4, SSX4, POLK, FIP1L1, EPHB3, H4C9, ATR, KLF6, PAFAH1B2, RANBP17, FANCC, HUS1, PRKCB, MNX1, CNBP, LMO1, NUMA1, DCLRE1A, CD74, MST1R, TNFAIP3, MSH3, TRAF7, CRLF2, SS18L1, PDPK1, BRCA1, SOCS1, MSH6, KRAS
Column: 42003_2021_2770_MOESM4_ESM.xlsx-Sheet1-Supplementary_Table_2_Sensitivity_causing_hits_in_the_SIRT_inhibitor_screen_of_DDR_TS_CGC_genes_in_CAL51_cells
Caption: BRCA1 and BRCA**2**  Supplementary Data 2

Genes (677): FMOD, SLC16A1, PNMA5, P2RY1, COL6A6, DSCAM, TOPBP1, DHRS9, FBXO41, CAGE1, ZNF667, PZP, ABHD2, CBL, ERMARD, UPK3B, DRP2, GSTO2, KATNBL1, PNLIPRP3, SNX3, CCDC7, IFNGR1, SMNDC1, SLC24A3, TEKTIP1, NAB1, TVP23C-CDRT4, RAI2, NKG7, OLFM3, TNFSF18, MOSPD2, RFTN1, HMX3, HOXA11, TRMT11, ATP8B2, SLC38A4, MAJIN, BRCA1, LGI3, LIMS3, HACD1, SPINT4, ZKSCAN3, EPYC, ASPNAT, ARGFX, ECSIT, HDDC2, TMEM39A, ZC3H12C, SACK1A, BEX5, ZNF620, IPCEF1, SLC17A3, PSMC6, ITGAM, SLC40A1, MFSD2A, ASCC2, PLEKHG7, ATP5ME, B3GNT8, CLEC4D, NEIL2, C4orf17, AGBL2, NFAT5, ARMC3, LTA4H, EPHA3, DNAJC12, BMAL1, MIA2, SLC33A2, JAG2, EHMT1, OBSCN, PCYOX1, VNN1, CMTM7, PTPRJ, SYNCRIP, SRP54, RNLS, GORAB, AKR1B10, CD2AP, ZSCAN9, HERPUD2, CHIC1, GALNT12, TBC1D17, GCGR, RELL1, THNSL1, SAT2, NYAP1, DELE1, NAT14, SPOCD1, LRCH3, FILIP1, CTNND1, NRF1, CHST6, ZNF787, TRIM62, E2F3, PLEKHA1, FAM185A, VDR, TPM2, BRI3, HMGN1, SKIC2, FGGY, EYA3, TCEANC, RIGI, RXRG, PER2, IMP4, TENT5D, PRAG1, GPX6, FN3K, GCM2, GPT, PPP1R1B, NANOS2, CD226, TMPRSS5, NOMO1, SNCB, RAVER1, TLR8, UCHL1, FASTKD5, GPR179, BRD7, ITGB1, ANKRD28, ELFN1, ZDHHC18, BDP1, CSDC2, SLC35G1, REEP3, CHEK2, MTHFD2L, TACR3, PCM1, MLIP, CPSF6, ITPRID1, FERMT3, MORC4, SCHIP1, ICA1L, BFSP1, SNRNP40, GRM6, TEC, ADGRL1, BEND4, RERGL, SC5D, NR5A2, LRRC70, MAPT, FCER2, MS4A12, PLEKHG4, GLRB, DENND10, TIAL1, TNFRSF1B, EMC9, LANCL3, ABCA3, IPO8, ACTL9, ZNF350, CAMKK1, LRTM1, ATPAF2, EIF5A2, RAET1G, MS4A6A, MYL10, TACR1, PPP6C, FLNA, POU2F2, PIP4P1, FAM216B, PGAP6, WLS, SLITRK1, PROK1, NRDC, AMN1, ZPBP2, TM4SF5, GCLC, AKIP1, IRF7, ATP6V1F, SPATA31D1, SPIN1, CKS2, ZNF513, MISO1, FAM228A, AP5M1, HOXD8, NOC4L, VPS9D1, NUBP2, MANEA, FEZ1, MFAP2, GPRASP1, ADAM19, ITGA8, CYP4V2, P4HA2, SUN1, SLC38A9, MYEF2, IQCF5, CENPC, MAPKAPK2, TAX1BP3, ZBTB3, DCSTAMP, FCGR2A, EMX2, SGK3, VN1R2, FAM168B, MCHR2, MTX3, PIP4K2B, H2AZ2, GNPDA2, CHUK, TNK1, GLB1, PLA2G2F, TIMM21, ADGRF4, UNK, ZNF233, LARP4, ZKSCAN1, TRANK1, GHRH, SNRNP48, CASP9, BNIP1, FAR1, SLC25A53, SLC13A1, C12orf60, FBXL8, FAF1, KCNC4, WDR43, CEACAM7, NTMT2, SHTN1, CCSER2, CCDC174, PCDHGA6, CAVIN2, GFOD1, VSTM2B, BAZ1B, NUDT5, SH2D3C, TEX46, SFXN1, FAM177B, PSTK, CHRNA7, POU6F2, H3-3A, SELENOH, CSRNP3, ITGA11, GLP2R, IP6K2, CCT6B, MAF, MAP7D1, PCED1A, IL23R, PCDHGB3, MCM3AP, PAK6, BAZ2B, DPF3, RLN3, ARID3B, DUSP19, USP53, GNA14, TM9SF1, DAZL, MRI1, RAD54L, TRIM50, PPIG, CYYR1, RANBP10, SP1, TOPORS, TAF5L, ARHGAP29, COL5A2, SERPINA12, MKNK2, TERB2, TNFRSF1A, PSMA6, FCHSD2, ENHO, ABCC9, DEFB107B, LIX1L, CACNA1E, PRSS12, WNK3, ZNF705G, PATE4, PLAAT5, GLUD2, KLHL18, PCDH15, RHBDL1, NKTR, DISP1, LINGO1, ZNF101, VCX, DUSP29, TRPC4, FBXL13, APOA1, TAOK3, ALDOB, ADSL, NAP1L5, STAMBPL1, IFT22, CPA6, IFNE, REPS2, SLC61A1, AAMDC, PEX2, ARID3C, EDDM3A, SH3GL3, PAFAH1B2, DNTT, LONRF3, DEGS1, NFATC4, RIMS1, CHFR, KRTAP5-10, DLD, KSR2, NXPE3, COL9A1, GNA13, SCRG1, KBTBD13, SERPINE2, SAMD7, DEFB108B, ODAD2, UBL3, ZIK1, CRBN, TPRKB, ZNF577, MINAR2, LTO1, MOSPD1, PWWP3B, ERGIC1, TMED6, LARP4B, AP3M2, SRSF1, GNGT2, HPF1, B4GALT1, C1QTNF6, EDA, KANK3, UTS2B, IL6, ZNF202, DOK5, RPL6, PKP2, ZNF606, ZNF226, PRRG3, PIK3R1, SEH1L, ADA, FYB2, GIMAP8, TSPAN7, PRCP, HIGD2A, SLC31A2, NKAPD1, CDKN1A, NMD3, UGT3A1, ATXN7, TMEM108, MYOC, ZNF365, CLCN3, ZFAND4, SESN1, FIRRM, SNX24, MAGEA2, UBALD2, NOTCH2, MBOAT1, SLC26A11, ALDH6A1, PGBD1, PRPF38A, KRT33A, DUOXA1, TMEM266, HBQ1, HNRNPA1L2, APP, DEUP1, SCNN1D, SAP130, EPGN, LRIG2, ADO, TBC1D21, EPCIP, EPS8L2, GLYCTK, SLC4A8, KIF15, MMP8, GPR6, SLCO2B1, SNX9, PIR, HELT, ZSWIM3, KRT3, USP27X, GPR26, U2AF2, YARS1, RCC2, FGFR1, MISP, NUDT6, SPATA13, SLC37A2, CFAP184, IRAG1, LCT, MRTO4, AGPAT4, CTSC, CALHM2, KRT38, PITX2, TMEM89, TLX3, SPATA31A6, CYP4A11, ITPR2, MIP, FXYD7, ADAM20, HEXB, TAF1C, ANAPC4, MAB21L1, ATG5, ZNF433, PKD1L1, ASB3, GSTK1, IQCJ, TRAF5, NEURL1B, KRT2, LARP1, VCAN, INIP, SPX, MYLIP, VSIG8, GNA12, STX3, GYPA, AOC2, USP47, ZNF641, KCNA5, GPR39, TC2N, FBXO27, STAU1, FGD5, CRYAA, RUFY3, SLC36A1, CTHRC1, IFT88, STAT1, USP42, C5orf47, ARID3A, ENPP1, ZDHHC17, ALG14, CEP20, SPIDR, JTB, ANKRD36, PROB1, PPP1R3A, CIZ1, ZNF221, ABCG2, CDK6, MRPL33, TEX11, ZHX1, C1orf115, PLPP4, TNFRSF10C, STOM, CALD1, ZFAND2B, TNMD, DEFB132, ITPKC, TECRL, PMEL, CCDC73, VPS26A, TEX36, RETSAT, CLDN10, SGSM2, DOCK4, RGS11, IL20, HSPB9, SAMTOR, SIGLEC6, KLHL2, MOG, HDAC2, TSHB, ZNF730, OOEP, MFSD11, NDFIP2, NEMF, CAST, TVP23C, WDR6, ZNF664, CRTC2, TAB2, ASIC5, MRPS18B, ATP6V1C2, SAG, ITGA9, IDI1, IPO11, SEMA4B, CCNI, SLCO1B3, CMTM2, NREP, GABRA6, ARMC6, SLC2A6, HDAC8, SLC38A11, HMBOX1, PTPN7, PRAMEF2, UNC79, THUMPD3, GH1, KPNA3, C9orf72, NR1I2, TMEM255A, CYP2J2, ARHGAP36, HNMT, LHX8, ABCA13, JPT1, ADAM28, PACSIN2, TNFRSF11B, TTC9, RPS6KA6, KCNB1, FKBP9, SAR1B, MOB1A, ACADSB, TUT4, RAB38, PTPN9, CLCC1, IDUA, MS4A2, JCHAIN, BSPH1, TFEB, CEP170, ANOS1, BRIP1, RGS18, CD8B, CREB3L3, SCIMP, P2RX7, ATOSA, RPRD1B, AMIGO3, NANOG, TNFRSF8, CPLANE1, JMJD7-PLA2G4B, EIF3M, PRRG4, KLHDC3, KIF4B, USP46, FXYD5, CFC1B, NECAB2, REEP2, IL4R, HEPHL1, EPC2, CHAC2, MTNR1B, NOL8, MCTP1
Column: 42003_2021_2770_MOESM6_ESM.xlsx-Sheet1-Supplementary_Table_4_Resistance_causing_hits_in_the_SIRT_inhibitor_GW_CRISPR_screen_in_SUM149_cells_exposed_to_SF0_of_EX527
Caption: SIRT inhibition, we used a genome-wide CRISPR-Cas9 mutagenesis (CRISPRn) screen in the BRCA1 mutant SUM1**4**  Supplementary Data 4

Genes (10): EHMT1, CALD1, SUN1, HPF1, SRSF1, SMNDC1, H3-3A, HMGN1, SPIN1, MAP7D1
Column: 42003_2021_2770_MOESM6_ESM.xlsx-Sheet1-Unnamed_4
Caption: SIRT inhibition, we used a genome-wide CRISPR-Cas9 mutagenesis (CRISPRn) screen in the BRCA1 mutant SUM1**4**  Supplementary Data 4

Paper: PMC8575930
